Paper: PMC3018337
Gene lists read by software from the paper's tables and supplementary files (Rummagene). Names were converted to human gene symbols, whatever the organism studied; row order is not kept.

Column: v1.xml-Table_5-Mediator_pg_ml
Genes (14): TNF, IL15, IL9, IL7, IL6, IL10, CXCL10, IL17A, IL5, VEGFA, IL1B, IL4, IL13, IL2
